Paper: PMC6929673
Source: Rummagene, which extracts columns of genes from supplementary tables. Genes are given as human symbols even where the study used another organism, and not in the table's order.

Column: pyz052_suppl_supplementary_information.docx-0-Gene_Name
Caption: High-throughput RPPA for 249 proteins (antibody list provided in **Supplementary Information**)  Click here for additional data file
Genes (200): ABL1, ACTB, AKT1S1, AR, ARAF, ARID1A, ATG3, ATG7, ATM, ATR, AURKB, AXL, BABAM1, BAD, BAK1, BAX, BCL2L1, BCL2L11, BECN1, BID, BIRC3, BRAF, BRD4, CASP3, CASP7, CAV1, CCNB1, CCND1, CD274, CD4, CDC25C, CDC6, CDH1, CDH2, CDH3, CDK1, CDKN1A, CDKN1B, CDKN2A, CDT1, CHEK1, CHEK2, CLDN7, COG3, COL6A1, COX4I1, CREB1, CTNNB1, DUSP4, EEF2, EEF2K, EGFR, EIF4E, EIF4EBP1, EIF4G1, ELK1, ERBB2, ERBB3, ERCC4, ERCC5, ESR1, ETS1, FASN, FN1, FOXM1, FOXO3, G6PD, GAB2, GATA6, GCLM, GJA1, GLS, GLUD1, GYS1, GZMB, H2BC3, H3-4, H3C1, HES1, HK2, HSBP1, HSPA1A, IGF1R, IGFBP2, INPP4B, INSR, IRF1, IRS1, JAG1, JAK2, JUN, KAT2A, KDR, KIT, LCK, LDHA, LRP6, MAP2K1, MAPK8, MAPK9, MCL1, MDM2, MET, MIF, MKNK1, MMP2, MS4A1, MSH6, MSI2, MTOR, MYC, MYH11, MYH9, NAPSA, NDRG1, NF2, NKX2-1, NOTCH1, NOTCH3, NRG1, PAICS, PAK1, PAK4, PARK7, PARP1, PDCD4, PDGFRB, PDPK1, PEA15, PGR, PIK3CA, PIK3R1, PKM, PKMYT1, PLCG2, PLK1, PMS2, POU5F1, PREX1, PRKAA2, PRKAR1A, PRKCA, PRKCD, PTEN, PTGS2, PTK2, PTPN11, PXN, RAB25, RAD50, RAD51, RAF1, RB1, RBM15, RELA, RICTOR, RPA2, RPS6, RPS6KB1, RPTOR, SDHA, SHC1, SLC16A3, SLC1A5, SLFN11, SMAD1, SMAD3, SOD2, SOX2, SRC, STAT3, STAT5A, STING1, STMN1, TFAM, TFRC, TIGAR, TNFRSF4, TP53, TP53BP1, TRIM25, TSC1, TSC2, TUFM, TYRO3, UBAC1, ULK1, VASP, VTCN1, WEE1, WIPI1, WIPI2, WWTR1, XBP1, XRCC1, YAP1, YBX1, YWHAB, YWHAZ, ZAP70
